Paper: PMC10957914
Gene lists read by software from the paper's tables and supplementary files (Rummagene). Names were converted to human gene symbols, whatever the organism studied; row order is not kept.

Column: 41598_2024_Article_55251.nxml-Table_3-Markers; 41598_2024_55251_MOESM5_ESM.docx-0-Markers
Genes (5): CXCR2, GPRC5A, SLC2A1, KRT17, MDK

Column: 41598_2024_55251_MOESM1_ESM.docx-0-Gene
Genes (8): GPRC5A, KRT17, ACTB, CXCR2, SLC2A1, MDK, GAPDH, ALDOB
